Paper: PMC8748354
Source: Rummagene, which extracts columns of genes from supplementary tables. Genes are given as human symbols even where the study used another organism, and not in the table's order.

Column: 204_2021_3160_MOESM2_ESM.docx-1-Gene_symbol
Caption: Supplementary file2 (DOCX 15 KB)
Genes (5): CDC6 DCAF6 KLHL24 NOS3 DDC

Column: 204_2021_Article_3160.nxml--Gene
Caption: from the 23 probes unique for the ETC inhibitor-induced effects upon the mitochondria (Table **1**)  Gene selected from ETC inhibitor screenUpregulationARHGEF12CYP3A5FCER1GFEZ2ITGB5JAK1KLHL24NOS3OAS1PFKPDownregulationCDC6COPZ1DDCKDELR2MAL2Brp44/ MCP2PEX3PRDX3TUBG1VAPBWDR61
Genes (20): CDC6 FEZ2 PFKP PRDX3 MAL2 TUBG1 KDELR2 PEX3 NOS3 DDC FCER1G CYP3A5 JAK1 KLHL24 OAS1 SKIC8 COPZ1 VAPB ARHGEF12 ITGB5
